Paper: PMC7844244
Gene lists read by software from the paper's tables and supplementary files (Rummagene). Names were converted to human gene symbols, whatever the organism studied; row order is not kept.

Column: 41467_2021_20941_MOESM4_ESM.xlsx-Fig_s6-s6b
Genes (8): IL17A, IL6, IL13, IL10, IL2, FASLG, GZMB, IL4
